Paper: PMC13394992
Source: Rummagene, which extracts columns of genes from supplementary tables. Genes are given as human symbols even where the study used another organism, and not in the table's order.

Column: JDI-9999-0-s010.xlsx-Sheet1-Unnamed_2; JDI-17-1816-s011.xlsx-Sheet1-Unnamed_2
Genes (1314): NT5C VLDLR SLC39A3 SLC9A8 PREB FAM177A1 STAG3 LPP FAM234A EHD3 SAR1A ARL17A FIGNL1 CRTAP ZFP82 SMG8 TRPC4AP QKI ATP1B2 MYBBP1A SERPINF1 OSBPL11 SPNS1 RNFT1 ANO10 INPP5D CCNJL COL8A1 ZNF443 INVS ZDHHC4 BLM BOLA1 ATE1 ZNF490 ROBO3 BMAL1 PHF13 TSHZ2 CHST8 ZNF696 PRPF19 RBBP5 TXNDC17 DGKZ CSK SRP19 NDUFA3 ZDHHC13 GBA2 DDX42 NUP160 RCN3 NCOA3 BCL2L13 ICAM1 BLVRA RAMP3 MVB12A HIBADH ATF1 MED23 MTAP SCAMP1 SNAP47 TRPV4 ACAP1 HEBP2 ATRIP INO80E PDXDC1 SIDT1 OTULIN GDI2 UBA7 TOM1 TICAM1 APBA3 SP4 ZMIZ1 LONP2 FAM110C ESPNL PIGN PLB1 NAAA ZDHHC8 KIAA0753 TCEA3 FARSA MALSU1 NME6 HTRA3 TRIM38 GPR65 GNGT2 TSPAN3 GNG10 TMEM161A AIRIM HSD17B1 ZNF605 RCCD1 HSD17B12 PIK3C3 KIAA0513 DPP8 TNFSF12 RIOK3 TRAK1 METTL9 PHAF1 ATG13 NSG2 MICAL3 RNPS1 HSPD1 CALCOCO2 GLMP UTS2 IRAK1BP1 TNFAIP8 UNC5B LMCD1 FHIP1A DGAT1 CHST10 PPP6C RGS17 ARL6IP4 APMAP CNKSR1 SLC25A1 PAFAH1B2 TMEM258 USP40 STT3B MRPL52 COQ4 LRRN2 HOXA2 LMTK1 ZNF641 RPL36AL MBOAT2 RAP2A ACAD9 SPRING1 SIDT2 AP4B1 SMARCD2 PLAGL1 ATP2A1 CCT6A CCDC126 SNRNP35 ANKRD11 MYCBPAP SMG7 KCTD15 RTL10 C17orf100 MRM2 GNB5 ZCWPW1 SELENOM CASP3 BCL7B WAPL ANGEL2 C2orf69 GLDC CPLANE2 FBRSL1 CCDC137 NLE1 REX1BD ZNF517 SHISA7 PCSK9 SPPL3 PRKCB TOM1L2 TESC CABLES1 ARFRP1 GAB2 DMRTC2 CLIP3 SIRT1 ZNF773 SRR G3BP2 SHOC2 NBEAL2 FXR2 UBAP1 AMOTL1 LAMTOR4 SLC35G5 NOL4L ZNF33B ZMIZ2 TMEM167B ZNF683 VMA12 NELFCD TYW1B ARFGAP3 MBOAT1 ENPP4 UBE2E2 MAP4 ABO MRPL21 BEND7 ANKRD28 TACR2 ZFAND2A DAG1 URM1 PTPN22 DHRS9 FRAT2 TMEM141 TPGS2 SURF1 HMBS SPATA2L TBL2 MRPS7 SMC4 PIGB FCGRT SYMPK PKIG ZNF71 HIVEP3 EPM2A AOAH SETD9 MAP2K1 MYBL1 YTHDC2 STEAP3 L3MBTL3 CCDC12 QSOX1 CHST2 TMEM106B CENPC GPX7 EBF4 PRKAG1 BBS4 ARHGAP39 EMB ATP13A1 ACADVL ZFYVE28 THBS3 APBB2 SKOR1 SNX7 TMX1 RABGAP1 PPP1R37 ZNF554 STK40 HIBCH RETSAT HK3 BICD2 CXCR1 MTG1 STK33 SMCO4 SNX33 TMEM156 MAP3K5 CREB3 ELP3 LRWD1 AMIGO2 SMARCB1 NACC2 TPSB2 DHDDS PNKD APTX ATAD3C JMJD7 CEP128 TMEM11 SLC35A5 FTSJ3 TCIRG1 RASSF1 CHMP3 ESYT2 MAEA LIPH DRC12 PSRC1 DDX52 AAR2 NMRK1 TAF2 TCL1B SYNE2 SNUPN CYP3A5 AP3S2 PML SLC4A2 PICK1 CHCHD7 TMEM79 RPL21 ABCD3 VWA8 HSD17B13 BAIAP3 CTSG DNASE2 KCNE3 ZZEF1 GID8 MAU2 TMEM81 OSBPL8 H1-7 CAMK1D ZNF532 ZNF337 IGSF6 SLC25A45 COLQ TBC1D5 UBE2K KIAA0408 PISD KPNA4 MYH7B OAT KRTCAP3 USP35 CENPX GYG1 OPRL1 DYNC2LI1 METTL4 KANSL2 BBS9 RAP1A FEZ2 FAM161B ATXN2L ARMC10 USP8 CCDC82 BTBD19 CDH2 BRAT1 MEI1 SREBF1 ZNF584 IFI27L1 MTOR CWC22 ZBTB20 TMEM97 ZDHHC18 AP1B1 CHPT1 PKD1L3 SHISAL2A MITD1 TUFM TAF6 TMEM171 SPECC1 TRMT61A CEP68 MCUR1 SCARB2 INTS8 PIP4K2A ABHD15 ERO1B TRAPPC14 INTS10 ID1 LARP7 RIOX1 HSPB9 SAMD15 PDS5A NRN1 HABP4 TRIM28 ATAD2B ZNF677 LIMD2 VPS28 C11orf21 AUTS2 ATRAID ZNF473 CDKN2B C5orf34 MARCO GMCL1 POLI NUTM2A SGPL1 CLIC5 NRDE2 LRRC14 NOTCH2NLA FMO5 CPSF1 CINP PTPRJ SPINDOC PARP2 TLR3 DCAF16 EPB41L2 PLEC ZSCAN21 BCL2L15 NUP210 ALG12 PTAR1 CPSF4 TAF1A PKP4 VIPAS39 PPP1R14A CENPW TIMM10 RCC1L FAM114A2 PHIP GATM SUPT20H TRIM59 OSBPL7 BMERB1 CLDN5 PARP10 UPP1 COMTD1 GDF15 SEPTIN4 ANAPC4 KANSL1 ZNF34 MPI FLACC1 PRH1 IGHMBP2 MAN2A2 ERN1 MANBA EDEM2 EVI2A RNF141 TRIP12 ZDHHC14 RSRC2 DNASE1 TIAM2 PHF19 SLPI MAFF CDC50A SUMO2 POLR2J2 FSTL3 RNASEH2A ISCA2 NCKAP1L SP1 SHTN1 ATP2A3 SSR3 NUFIP2 CAMLG SLC5A6 TSGA10 MSANTD3 BAG5 ABCF2 MSL2 MUCL1 MYO1D DLC1 GNG5 ANKK1 MTFP1 SOD1 LIME1 ERI2 SHARPIN SMARCAL1 ABCA2 SPART MARK4 RBP7 CNTROB GNS PER1 NHEJ1 SS18 DBNL PNMA1 GYPB NUP50 DRAM1 MYOM1 ZNHIT3 TRIM4 FGD4 DHRS4 PNMT UTP18 MZF1 NFAT5 CBLN3 RPS6KB1 RAB29 NME4 COLGALT2 CPLX3 AKR1C1 SNX18 AK4 VRK3 HEG1 ARVCF SAE1 SCAP ADGRG1 TMEM89 HACD4 FBXL13 NDUFS8 HRK TAGLN TMEM98 ARC BLK SUSD1 VPS8 IRAG2 FAM3B PDIA6 C18orf54 PSAP SESN2 RNASEK MAP3K3 CCDC154 ASIC3 TPSD1 PHACTR4 ADCK2 DMPK RTP4 VPS11 FSD1 VAMP8 PLEKHH2 GIN1 RASA4B CHD4 CHST14 PCM1 PLD4 INTS11 FTO SPIRE2 HUS1 MYBL2 SPDYC INO80C ZNF664 ZNF84 INPP5E IER3IP1 ARHGAP15 FN3KRP SLFN14 GMEB2 PCCA UBE2Z LRMDA GNAS HSPB1 ZCCHC4 MDH1 SCARB1 DNAJC3 LCN8 DHRS11 SDCCAG8 FBXO28 SNX11 PIGV REEP3 SF3B5 UBA52 SDHAF4 PIM3 FBLN5 CNNM2 VENTX CARD9 HOXB4 ORAI2 RPL8 CDO1 SLK HEATR3 PIP4K2B ZNF236 ALKBH4 SEC16A JMY PET100 DNAH17 EVA1B PIK3R3 LPCAT4 NPIPA1 RNF24 SLC35E4 ZKSCAN5 GATAD2A NPIPB6 NTAN1 SAR1B RHPN1 AKAP13 YIPF1 CD226 EXOC8 CARMIL3 FAABTP DCBLD2 CNIH4 LRFN2 FPGS MPHOSPH9 EVI2B KBTBD6 DVL3 DGKH IVD ANKS6 P2RX7 UNC45B AKAP10 ZNF276 PABPC1L TOMM7 AGAP3 TRAPPC11 TM7SF2 MPZL2 ATP6V0A1 CLEC10A P2RX4 P2RX5 ZNF169 MYPOP CSDC2 ANPEP YME1L1 TVP23B MS4A4A CAB39L RNF138 TANGO2 GTF2A1 PACSIN2 NUCKS1 PCGF3 YAF2 FBXW7 ZNF589 ITPKA MCM8 OASL RNASET2 CYP4V2 MARCHF2 MAP3K13 DPP7 FAM185A GPRIN1 UIMC1 UBP1 DICER1 ZFAND4 IL27 KAT5 SIGLEC16 TARS3 DDIAS KRT79 SVIP NBPF11 SFMBT1 NBPF12 FNBP4 GARRE1 YTHDF2 ABCB8 UPB1 JHY MAPK8IP1 FBXO31 CRELD2 PRKCA NOXRED1 DOCK5 TXN NAXE SLC25A29 PMM1 C17orf107 NT5M SLC28A3 MBD4 ELOVL4 HPCAL1 CTC1 NMRAL1 DCAF8 UPF2 POGZ DELE1 VDAC2 SIGLEC14 TUBA1A MASTL INAFM2 TREML4 WDR97 FRAT1 RBM26 PSEN1 CHMP4B SCRN2 UBASH3B ACSM1 SUMF1 RSPH9 PAN3 SLC41A1 PPAT SERPINB1 HERC1 TNK1 HTR6 PTTG1IP TUBB6 ARG1 HIP1 CLDN23 KBTBD3 CCDC9B CCSAP DCP1A LIPT1 SNX17 TMED4 MTIF3 TUBG2 ZDHHC6 CRYGS CAPN8 MIMS1 CASP8 STMP1 SLIT1 RABEPK CLEC4G AP3B1 NOP10 NPDC1 OTX1 CHRNE ARID1A MAGOHB IP6K2 VTA1 ST6GALNAC6 LYPD4 TBC1D24 RNASEH2C UBE2R2 CCDC92 HS3ST3B1 POLR2J RPS27L CENPN MBD5 CHAF1A C19orf33 TEF VNN2 LMAN2 TCF25 OSER1 AKR1C2 LRR1 CDC42BPB CRLS1 VAV2 MST1R LRRC1 MAP3K1 GNAI2 TMEM170A ARF1 ZHX2 ZNF619 SPINK8 UBE2Q2 SYNE1 CBX1 PDE2A IMPA1 SPDYE6 NAALADL1 MPV17L CACNA1H YWHAZ TXK NDUFC2 PRKRIP1 XAB2 GGT1 FKBP9 REELD1 GSTM4 PLEKHB1 UBQLN1 AMZ2 AAGAB MAST2 ARRDC5 MAPKAPK3 HPSE CD86 UNC119B BAZ2B PPIB PAQR6 USP3 ARMC2 ATP5MC1 PIK3IP1 GSDMB C2orf15 B4GALT5 CYTH3 MFHAS1 ZC3H12C RRN3 ASCC2 PABPC4 CBFA2T3 GAPVD1 INTS7 HS3ST1 GGNBP2 SLC39A8 SNTA1 CUX1 SPTBN5 CEPT1 RAB4A SLC35C1 CPTP FOXN2 WDR45B CNN2 AFAP1 MLKL SAAL1 GLI4 GPAT4 DCBLD1 KMT5A ARMH1 DNAJB5 RAB3IP FFAR4 VPS13C RBM6 RRP7A TMC6 VPS33B MAN2C1 MANEA CALR CRIPT PANK4 BLZF1 FAH DZIP3 BBX TMCO4 TMED8 MEGF6 MAP2K5 SYNM MAP3K6 BTBD6 TRIP11 NUP85 ZNF75A DIPK1B SLC49A3 UROS PM20D1 DBF4 MCC SFI1 FGFR1 SPATA33 MLX MTMR6 CDYL2 FN3K PFN2 PPIP5K2 CCDC17 CXCR2 RGMB RPS19 GPA33 PUSL1 BLOC1S3 DEF6 NSUN5 UBA5 RGPD8 POLH CDKAL1 TMEM87B OTOF ATAD2 TCEA2 VRK2 CASP9 C12orf43 HPGD ZNF365 TESMIN POLRMT MOCS2 TOX4 PPT1 COPA NBAS RUMY1 GIMAP7 SLC4A1AP ADHFE1 DNAAF11 PRKD2 SLC48A1 CHMP4A BTNL8 ETF1 OCIAD1 SBF2 ANKRD13D WARS1 CCDC134 SLC18B1 NECTIN2 SLFN12L PROSER2 CYB5R3 TP53I13 DHX57 IMP3 CHIT1 RNF13 PRICKLE2 PRPF4 DDX18 DOK6 COPS7A POFUT4 CEP170 CCDC66 BCAT1 GTF2IRD2 TCERG1 ZNF746 ABCB9 SLC25A13 ECHDC1 STARD10 UACA CFDP1 KIAA1328 ANKRD27 GTF2I RPF1 COG5 MED15 ADAM8 KCNAB3 RFX5 HSF1 CLDN10 NRBP1 TONSL YBEY ELP5 CCDC152 RAD18 ZNF506 NDOR1 ZBED4 PLAC9 GATC TXNDC15 RETREG2 SKAP1 ANAPC1 LGI2 SLC15A3 LGSN GLCE DNLZ POLDIP3 ZNRF1 GYPE RTN3 LAMC1 SGTA MYO19 POLDIP2 GCDH OSGIN1 FAM167A RAMAC ACADS IQCN NFKB1 C2orf42 GNPTG TMEM39B PPM1G MX2 SLCO4C1 TET2 PRKCE TRMU RNF168 MYL6 LPL PPP6R3 SLC13A4 SFRP2 PSTPIP1 MAP3K12 GPR180 RFT1 CD81 RAB27A OXLD1 RASA4 ABCF3 DMAC2 HLTF HNRNPF NPHP4 SMG5 MSH6 RELT POLE4 CYSLTR2 UBE2O BLMH TM2D3 WFS1 TMEM218 TAGLN2 POM121 TMEM63B IFNGR2 NDST1 NDUFB1 GCN1 NUP133 RAC1 ASAP1 LOC122455342 MRPL43 GSTM2 PITPNA SLC39A6 MCM9 OS9 PCDH12 HOOK2 NAPG CEACAM3 TCP10L C22orf39 CRY2 SLC61A1 COPG2 LRRC46 APRT RXFP2 SLC12A6 GGA3 GSTP1 TPCN2 TOR1A BCKDHA GPR19 PILRB FBXO10 PEMT CD101 MAP3K9 KHK CORO6 YPEL3 UQCC1 SLC39A10 ZP3 RPL14 AANAT IFT38 CARS1 RGP1 SH2B1 PSMD2 KCNB1 AKR1A1 RWDD3 DIRAS1 VPS53 MICOS10 MAPK13 EVI5 PTGR1 CDK11B SLC23A3 KIAA0825 ZNFX1 SPDYE18 GNB1L EHHADH WDPCP NCF1 PEAK1 TMEM38B COMMD5 ZNF713 RPL13 TBC1D30 MAIP1 BCAR1 NPC1 VASP OGFOD2 B4GALNT3 NPIPA5 NGLY1 RMC1 BUD23 AP4M1 SLC25A47 TCF20 SSH2 RPS6KA4 TOR1B CHMP1A TP53INP1 MAP1LC3B MRPL54 RNH1 PAM ATXN1 GORAB NEK11 MRPL48 C9orf78 SARM1 P2RX1 UPK3BL1 RMDN3 DEGS2 FAM153A TREM1 GABPB2 HEMK1 RNF185 LTBP4 RBL2 COCH TECPR1 NUCB2 KNSTRN THADA RHOU CCNT1 SIGMAR1 PLEKHA7 NPIPB2 ELP2 ANKLE2 LDHC PRXL2A GOT2 TUBGCP2 SAT2 ZNF613 NFIC SAP30 CCDC32 PRR11 TAS1R3 DCAF4 NNT SMIM19 RTN4 DHTKD1 IFT57 REPS1 PLA2G4B OXNAD1 SLX4IP C1orf226 ZNF701 SNAPIN SGCA KBTBD7 PSMD4 CTDNEP1 EFEMP2 TAF11 MIS12 FOXK1 RPP25L RAD51D SMUG1 ZNF555 ME2 TTC3 STRADA BMP8A ERI1 CC2D1B CDK2AP1 SETD2 STRN DTNA TSPAN32 PACC1 POGLUT3 MON1A ZNF717 AFG2B POU6F1 FASTKD1 BACE2 SQSTM1 RPAP1 LSM7 NPIPA2 SYNRG PPP2R5A INCA1 ACOT4 PDF BAHD1 GIT1 ADGRB1 STMN3 CD47 ABCC5 VXN TAX1BP1 KCNK17 LIMA1 PPP1R16A TANGO6 ZNF37A ORM1 NME7 CAPNS1 ICAM2 SERTAD3 SIPA1 METTL25 POLR2I ASAH2B ZFR2

Column: JDI-9999-0-s006.xlsx-Sheet1-Table_S7_The_cis-eQTL_MR_results_of_the_T2D; JDI-17-1816-s008.xlsx-Sheet1-Table_S7_The_cis-eQTL_MR_results_of_the_T2D
Genes (201): CRLS1 TCL1B VXN PACC1 SUMF1 ACOT4 RPL8 UROS CLDN5 ATP13A1 HS3ST1 LIPT1 SPART GLDC FKBP9 COMTD1 PIM3 CASP3 CCDC66 PKP4 PDIA6 CD226 CALCOCO2 MYCBPAP LAMTOR4 TRIP12 NPIPB2 PCCA RCN3 ACADVL TOM1 RAMP3 TCIRG1 FIGNL1 UPP1 CHST2 NELFCD BCAT1 FCGRT COLGALT2 NUCKS1 AMZ2 DNASE2 KIAA0513 NAALADL1 EFEMP2 HPGD CAPNS1 RNF185 CCDC137 CRELD2 DMAC2 CCDC126 PPT1 PPP2R5A GCDH NRN1 SLC13A4 TMEM98 MLX ABCD3 ZNF613 PIK3IP1 NDUFA3 FRAT2 CCT6A CDO1 COLQ DNAAF11 CDC50A CCDC82 BLVRA P2RX1 RASA4 MCC SLC23A3 ENPP4 IGHMBP2 LPL SMG7 ARID1A PFN2 OPRL1 SMIM19 LIPH SLC49A3 FEZ2 ANKK1 LGSN CD86 KRT79 PISD GSTM2 LIMA1 SYNE1 SLC5A6 MVB12A ZNF365 PROSER2 CAMLG C12orf43 LDHC RBM6 RABEPK GLMP LRR1 SLK ZC3H12C PPIP5K2 TEF SPTBN5 NCOA3 CCDC32 RPL36AL INAFM2 UTS2 TAGLN PLA2G4B APMAP SRR MYO1D TXNDC15 OSBPL8 RPAP1 JMY ANGEL2 GCN1 RAB29 ATP5MC1 FAM153A ANPEP PSMD4 OTX1 TREM1 MPZL2 ADHFE1 NDUFS8 CNIH4 BUD23 HACD4 PRKD2 ABCC5 MYBL2 SLC35C1 UBE2E2 IFT38 BTBD6 AKR1C2 FBLN5 FMO5 REX1BD SNX11 BEND7 FGFR1 TRIP11 NAPG SNUPN SLC48A1 CXCR2 TUBB6 SPNS1 CDKN2B VPS53 VLDLR LAMC1 ADGRG1 URM1 DRAM1 YTHDC2 ZNF701 FOXK1 CTDNEP1 STARD10 RHOU IMPA1 ASAP1 BAZ2B RCCD1 EPB41L2 LSM7 TESC ANKRD27 DBNL RNASET2 CTSG TMEM258 GNAS CCSAP SETD9 NUCB2 PABPC4 KIAA0753 PSEN1 SLC39A10 STMP1 NOP10 RGS17 FBRSL1 ST6GALNAC6 APBB2 MAEA

Column: JDI-9999-0-s006.xlsx-Sheet1-Unnamed_3; JDI-17-1816-s008.xlsx-Sheet1-Unnamed_3
Genes (199): MYBL2 TMEM98 CDC50A RCN3 SLC13A4 FEZ2 FOXK1 NUCKS1 TOM1 RNASET2 EPB41L2 COLGALT2 DNASE2 SLC5A6 LIPH SMIM19 YTHDC2 KIAA0753 CCDC82 CCDC66 PFN2 TEF JMY ZNF365 P2RX1 PIK3IP1 MYO1D UBE2E2 CCT6A NAPG ADGRG1 GSTM2 HACD4 SRR SETD9 TREM1 HPGD PSMD4 LSM7 CCDC137 NDUFA3 LIPT1 VXN FKBP9 ABCD3 C12orf43 FCGRT PACC1 VPS53 IGHMBP2 SLC49A3 IFT38 FBRSL1 RGS17 CAMLG ANPEP TCL1B SLC39A10 DNAAF11 ACADVL IMPA1 RPL36AL BCAT1 STMP1 LAMTOR4 CCSAP RPL8 FIGNL1 NAALADL1 MPZL2 ATP5MC1 CTDNEP1 CALCOCO2 SNX11 BUD23 AMZ2 OTX1 EFEMP2 AKR1C2 ZNF613 ZNF701 SPNS1 NCOA3 SPTBN5 REX1BD DRAM1 CRELD2 LIMA1 KIAA0513 NOP10 PIM3 FBLN5 ANKK1 UTS2 FRAT2 PPIP5K2 RAMP3 MAEA LAMC1 TESC PROSER2 PDIA6 VLDLR ADHFE1 NUCB2 FAM153A BAZ2B CASP3 ENPP4 GCDH SLC23A3 URM1 LDHC TAGLN CHST2 BEND7 APBB2 LPL MCC ACOT4 MLX SLK SLC48A1 PSEN1 UPP1 MVB12A CLDN5 UROS ANKRD27 TXNDC15 CDO1 COLQ ABCC5 SMG7 ST6GALNAC6 LRR1 RNF185 LGSN CXCR2 RAB29 FMO5 FGFR1 CCDC126 CRLS1 PLA2G4B OSBPL8 CD86 HS3ST1 MYCBPAP PKP4 GLDC RHOU TRIP12 RBM6 APMAP GCN1 RABEPK RASA4 CAPNS1 DMAC2 PABPC4 NRN1 SPART NELFCD GLMP ASAP1 TUBB6 TRIP11 ANGEL2 SNUPN CCDC32 BLVRA SUMF1 RPAP1 PISD CD226 NDUFS8 CDKN2B PRKD2 BTBD6 PPT1 SYNE1 RCCD1 CNIH4 PCCA TCIRG1 STARD10 DBNL TMEM258 KRT79 GNAS SLC35C1 ZC3H12C COMTD1 ATP13A1 CTSG OPRL1 ARID1A PPP2R5A

Column: JDI-9999-0-s003.xlsx-Sheet1-Table_S8_The_overlap_result_of_the_TWAS_analysis_and_MR_analysis_in_the_T2D; JDI-17-1816-s003.xlsx-Sheet1-Table_S8_The_overlap_result_of_the_TWAS_analysis_and_MR_analysis_in_the_T2D
Genes (197): SPTBN5 CRLS1 IFT38 SMIM19 CASP3 PDIA6 NUCKS1 EFEMP2 CRELD2 NRN1 PPT1 NOP10 PSEN1 ATP5MC1 RNF185 MPZL2 MYCBPAP FGFR1 EPB41L2 LIMA1 ZNF365 RCN3 ZC3H12C ADGRG1 PPIP5K2 CD86 SLC48A1 TMEM258 APMAP LAMC1 PLA2G4B COMTD1 VPS53 GNAS SLK TCL1B NDUFS8 LDHC SNX11 PKP4 CNIH4 SETD9 SLC23A3 NELFCD UBE2E2 LIPT1 PPP2R5A PIM3 IMPA1 ACOT4 COLQ IGHMBP2 KIAA0753 CCDC32 SPART ANGEL2 FIGNL1 PACC1 HACD4 LGSN TMEM98 OSBPL8 CHST2 LRR1 BEND7 COLGALT2 FKBP9 PIK3IP1 JMY NUCB2 ZNF613 ENPP4 UPP1 SPNS1 TXNDC15 FAM153A SLC5A6 PROSER2 BLVRA AMZ2 SMG7 NPIPB2 FEZ2 GSTM2 SLC39A10 LIPH TAGLN BCAT1 MCC LAMTOR4 CTSG BUD23 FOXK1 RBM6 TUBB6 ATP13A1 TEF ANKK1 CXCR2 UTS2 FMO5 STMP1 RPL36AL SLC49A3 INAFM2 MYO1D MLX AKR1C2 MVB12A ANPEP BTBD6 KRT79 DNAAF11 CLDN5 CCDC82 CDC50A SLC13A4 CAMLG GLDC YTHDC2 ABCC5 SUMF1 CCDC126 TESC CALCOCO2 CCDC66 UROS ABCD3 GCN1 CCT6A SRR RABEPK FCGRT SNUPN FRAT2 LSM7 CDO1 DMAC2 DRAM1 RGS17 ST6GALNAC6 STARD10 RCCD1 RHOU FBLN5 ARID1A TRIP12 BAZ2B FBRSL1 HS3ST1 GCDH ACADVL ADHFE1 ASAP1 P2RX1 KIAA0513 DNASE2 VXN RAMP3 CD226 TOM1 NAPG RAB29 ANKRD27 ID1 RNASET2 SLC35C1 NAALADL1 TRIP11 SYNE1 RPL8 PSMD4 VLDLR GLMP CAPNS1 ZNF701 PISD URM1 RPAP1 DBNL MYBL2 PABPC4 NCOA3 CCDC137 APBB2 LPL NDUFA3 MAEA PRKD2 PFN2 PCCA CDKN2B OTX1 TREM1 OPRL1 REX1BD TCIRG1

Column: JDI-9999-0-s003.xlsx-Sheet1-Unnamed_19; JDI-17-1816-s003.xlsx-Sheet1-Unnamed_19
Genes (194): BAZ2B PPIP5K2 ZNF701 CDC50A EPB41L2 MPZL2 TREM1 TEF PACC1 PRKD2 OPRL1 TCIRG1 NAALADL1 HS3ST1 ARID1A PABPC4 LAMTOR4 RCCD1 TRIP12 NUCB2 NDUFA3 GCN1 FGFR1 KIAA0753 FOXK1 UTS2 CAMLG FAM153A MAEA RNASET2 MYBL2 ST6GALNAC6 SLC39A10 ZNF365 MLX PPT1 ACOT4 ABCC5 FCGRT COLGALT2 CCT6A CASP3 APBB2 AMZ2 CLDN5 RPAP1 PROSER2 COMTD1 PISD FBLN5 CTSG PCCA JMY CNIH4 SETD9 NCOA3 TUBB6 YTHDC2 PPP2R5A STARD10 FKBP9 HACD4 CXCR2 RABEPK MCC SLK SRR DMAC2 LDHC TCL1B ACADVL RPL36AL CCDC66 NDUFS8 ATP5MC1 BCAT1 LIMA1 ABCD3 NUCKS1 LGSN REX1BD PSMD4 TRIP11 BTBD6 OSBPL8 LIPT1 UBE2E2 PSEN1 GNAS KRT79 PDIA6 ASAP1 SUMF1 ANGEL2 CAPNS1 ZC3H12C APMAP RPL8 NRN1 RCN3 FEZ2 RGS17 STMP1 UPP1 ADGRG1 ZNF613 CCDC126 VXN SPNS1 CRELD2 CRLS1 SNUPN GCDH RBM6 TOM1 PLA2G4B IMPA1 SMG7 LSM7 NOP10 GLMP GLDC CCDC82 RHOU LIPH ADHFE1 PFN2 ANKK1 P2RX1 EFEMP2 SMIM19 FBRSL1 CCDC137 ATP13A1 BUD23 CDKN2B DNASE2 BLVRA GSTM2 BEND7 LAMC1 SLC13A4 UROS ANPEP TMEM258 LRR1 NAPG CD86 PIM3 MVB12A KIAA0513 LPL SPTBN5 IGHMBP2 DNAAF11 SLC35C1 TESC IFT38 PKP4 CCDC32 ENPP4 RNF185 CDO1 RAMP3 TMEM98 FIGNL1 PIK3IP1 AKR1C2 SLC5A6 SLC48A1 FMO5 FRAT2 SNX11 DBNL SPART MYO1D RAB29 SYNE1 TAGLN CALCOCO2 ANKRD27 VLDLR CD226 OTX1 CHST2 DRAM1 COLQ VPS53 NELFCD URM1 SLC23A3 SLC49A3 TXNDC15 MYCBPAP

Column: JDI-9999-0-s011.xlsx-Sheet1-Table_S9_The_cis-eQTL_MR_results_of_the_intestinal_flora; JDI-9999-0-s011.xlsx-Sheet1-Unnamed_3; JDI-17-1816-s005.xlsx-Sheet1-Table_S9_The_cis-eQTL_MR_results_of_the_intestinal_flora; JDI-17-1816-s005.xlsx-Sheet1-Unnamed_3
Genes (36): GLMP HS3ST1 VLDLR BCAT1 CCDC66 ZNF701 FAM153A TCIRG1 ZNF613 AMZ2 DNAAF11 BEND7 RNASET2 FEZ2 CRELD2 EPB41L2 PACC1 NOP10 REX1BD LAMC1 COLGALT2 NAALADL1 MCC TOM1 AKR1C2 TESC TEF ANGEL2 BLVRA PIK3IP1 LGSN PISD PPT1 RCN3 FBLN5 EFEMP2
